Paper: PMC7969702
Source: Rummagene, which extracts columns of genes from supplementary tables. Genes are given as human symbols even where the study used another organism, and not in the table's order.

Column: bsr-41-bsr20204219.nxml--Gene
Caption: S1. MMP9 was identified as a prognostic immune signature based on GEPIA2 correlation analysis (**Table 1**)  Correlation analysis between gene signature and CD8A, CD8BCD1BCETPCXCL10CXCL9HLA-EITGALLGMNMMP9TNFRSF18
Genes (9): CD1B CETP CXCL10 CXCL9 HLA-E ITGAL LGMN MMP9 TNFRSF18
